Paper: PMC5709830
Gene lists read by software from the paper's tables and supplementary files (Rummagene). Names were converted to human gene symbols, whatever the organism studied; row order is not kept.

Column: 13075_2017_Article_1472.nxml--Unnamed_12
Caption: examined the stimulatory effects of resistin on FLSs in vitro. FLSs were incubated with **1**  Increased gene expression by resistin-stimulated RA FLSsENSG00000163735ENSG00000124875ENSG00000157368ENSG00000163739ENSG00000169429ENSG00000023445ENSG00000125538ENSG00000081051ENSG00000112096ENSG00000108691ENSG00000264230ENSG00000140675ENSG00000163734ENSG00000170684ENSG00000090339ENSG00000008517ENSG00000054219ENSG00000081041
Genes (17): IL1B, IL32, AFP, ANXA8L1, CXCL6, SLC5A2, LY75, CCL2, ICAM1, CXCL2, IL34, CXCL3, ZNF296, CXCL1, BIRC3, CXCL5, CXCL8
